Paper: PMC9742378
Gene lists read by software from the paper's tables and supplementary files (Rummagene). Names were converted to human gene symbols, whatever the organism studied; row order is not kept.

Column: Table_1.xlsx-Table_S1-The_gene_list_of_1287_SLP-associated_genes
Caption: Using the “GeneCards” and “MSigDB” databases, 1287 SLP genes were detected ( **Table S1**)  Click here for additional data file
Genes (1198): UBE3A GPD1 CHKB RAB30 B4GALT6 PLPP2 CASP1 NGFR VDAC2 RIPK1 CHIT1 DEGS2 KRT5 XDH PNPLA1 FABP4 C4B CASP8 EHD3 VCAM1 GBA3 CD28 CHM PHB1 MMP1 VWF TRPV4 AHR SKAP2 MAPK9 ATP6V1E1 PLIN2 RAB9A RAB4A LMCD1 SPTSSB GSDMA CNBP SORT1 APOC4 FADS3 PEPC BAX PRDX1 MPIG6B TUBA1B MAX TECR ST6GALNAC5 SIGMAR1 APOC2 SPTLC2 VIM B4GALT5 CPD MAPK6 KDR APH1A SNCA SCARB1 TLR1 DHRS9 MEIS1 TM9SF2 RRP7A NAAA ADCYAP1 VPS53 MAP2K5 ITGB2 PSAP ADAT1 LORICRIN PTCH2 MAG ANXA5 CSK SP3 STARD4 PGAP6 CDK17 SMPD4 SGK1 PIK3C2B PLAU NOS2 MAPT CERK NPPA CYP1A1 LCK PLPPR5 CCL25 ENTPD1 TPP1 ASIC3 HACL2 ETFA LYN TYR GRB2 SMPD1 MFSD2B VDR SELE SMAD3 SPTA1 PRKD3 FDFT1 PCSK9 NR2F1 FURIN RARA CCR6 HDAC1 CAMP SGK2 ORMDL3 ST8SIA1 CAT HTR1A ARSJ PAQR9 PTPN3 LGALS1 CDC42 RB1 CLN6 LRRK2 SUMF2 EEA1 ACTG1 TSHR SCARB2 CD44 ST3GAL5 CDIPT TXNRD1 CDH8 SLC66A1 PDIA3 LCAT PLA2G10 IDUA NR1I2 DCC MAP2K3 MSBP1 MAPK13 ACSL5 PLEKHA8 ITPK1 GRM1 F11 PTDSS2 ABCG2 PNPLA3 SMPDL3B GOLGA5 ARSD ARSL PITPNA PDPK1 COL1A1 C12orf43 CAV3 MSH5 APP ITIH4 UGT8 MAPK12 DNMT1 EPS15 CLPTM1 RALB KCNE3 KDSR GALC RPS6KB1 P4HB SRC DUSP19 SELP CBS HNF1A ACAT1 PDGFB EGFR LPIN3 RHOD PLA2G15 NOS3 BCL2L11 SUMF1 MCOLN3 TAT MBOAT7 KLF14 HDAC2 RAB11FIP2 ST6GAL2 RHO TAS2R14 YES1 VAV1 ABCG1 TRAF2 ESYT3 ARSH GAL3ST1 PRKD1 YWHAG LPIN1 PLA2G4A SYNE2 KLRB1 FUT1 STAP1 ZNF512 ERN1 KCNJ5 TFRC CD1D CD40 GSDMB MAPK10 STARD3NL NFASC CTSK P2RY12 ZDHHC7 SV2B TPD52 SERINC2 C11orf58 RICTOR AP2M1 A4GALT OSBP CCR3 STARD5 VAC14 MAPK14 DGKH ACER1 ZDHHC20 ANXA13 FGR LEP MLXIPL TRAM1 ADRB1 VAMP3 ZNF101 NKPD1 NPC1 SLC25A3 CCN1 CAVIN1 SREBF1 COPB1 OSM PSAT1 FAS DNM1 LDLRAP1 CTLA4 CLN8 BDNF MAPK11 AP3M2 GNA13 PRKCB TMEM229B NHERF1 STX2 CSNK1G2 CHPT1 HMGCR ITGAX CCR5 RTN4 SNAP23 GP2 CTSD RBP3 FUT2 KCNH7 SERPINE1 CD79B GRIN3B PAQR4 KNG1 ACSL3 KLF5 BACE1 PLBD2 FOXO1 TNFRSF11A ARSK EZR S1PR1 TRPC1 HACL1 ERG CNKSR1 LIPC ESRRB S100A10 TP63 LAPTM4B PTPRC TSPO CLTA TXNRD3 PLA1A VEGFA SLC2A4 CD8A VAPA CDKN1B SAMHD1 RAB4B GSK3B NHLRC2 PRKD2 ITGAL CREB1 SGMS2 GNA12 ETNK1 ABCA12 CASP5 GTF3A TP53 ARV1 KRT1 ACSL4 GULP1 APOA2 SPTSSA MCOLN2 ORMDL1 PIK3CA RAB5A BCL2L1 ALDH3A2 LAT2 HIF1A TLCD3B AOAH CASP2 INS DGKZ USF1 BASP1 ATP2A2 ST8SIA3 RPL36A-HNRNPH2 CES1 TFEB COL1A2 ATF6B PRSS3 B3GALT4 OR8I2 ASAH2 CCR1 CCL3 GALNS CCSER1 CASP10 VPS33A CASP6 PIK3C2A MAPK3 CXCL12 SERINC5 ELAVL1 SEC61G EGF SLC37A3 KLF12 HCCS SET ELOVL5 PPBP DPEP1 IL2 NPC2 CTNNB1 BST2 CAMK2G HSPA4 FADD NR5A1 PLCD1 DNAH8 PSAPL1 CTSH AMFR IGHMBP2 PPID LPAR1 SYK ILKAP SPTLC1 SREBF2 ANP32A TNFSF11 IL1R1 SH3BGRL2 ELF3 SIRT1 ATM AGPAT1 CD63 STX4 PLCB4 FN1 ATF6 SLC10A2 PLPP1 RAB39A SERINC3 B3GALNT1 RBFOX1 FAXDC2 SLC13A1 DPP4 TCF7L2 S100A12 PRKN NCSTN PARD3 BCR PPP1CA NTRK1 ACP1 ARSB GCH1 H2AZ1 GJA3 APOL5 LNPEP ST8SIA5 FFAR1 PTK2 PPARA LIPA PIK3CG NTAN1 ST3GAL2 PHB2 ICAM1 POLR2E SMPD2 ELOVL3 CLN5 STOM MAP2K4 IL18R1 FCGR3B BECN1 PINK1 KCNE1 MCL1 SPTLC3 FOXC1 CD1B PNLIPRP2 LAG3 SI STOML2 GDF1 CSF3 GJB2 AQP1 CNP BNIP3 ALPP FLG GFAP PTPA IDH1 CRK ADM FADS2 CNR2 PAK1 ABCC3 EGR1 ITGA9 ABHD3 CHAT ABCA1 PNPLA5 NRP1 SAG DGKB APOD COPE PDXDC1 CTSA SRD5A1 ST6GALNAC3 ETNK2 SYT9 CSF2 DGKE H4C8 ZMYND8 HTR3A PLEK CPTP LASP1 AGFG1 HACD4 PGRMC1 HSP90AA1 DLG4 LVRN CD4 C1QL2 ZDHHC9 HACD2 PTK2B MMP2 AP1G1 PXN PRKAA1 LSR CTNND2 TACR1 GCA GALR1 ARSG POM121 LCT NFKB1 SP1 SPNS3 ZNF600 ADRB2 NEU3 GPER1 ATG5 RAB8A USF2 CEPT1 CLTC CD38 PCYT2 PLEKHH1 MYH9 AGL NSMAF ELK4 ORMDL2 CD14 STX6 GDAP1 ABCB1 PDGFRB TRPC3 LMAN2 CBL ABCB11 CCL5 CERT1 MYC RASA1 BAD CNTNAP4 YWHAB PLPP3 SOD1 NR2F2 LAMP2 TXK SGMS1 GM2A ALOXE3 UBE2V1 FCGR2A MAL NPEPPS ELOVL7 ENPP2 CXCR4 TREM2 APOL6 CASP3 KLF4 MSX2 ENPP7 MYOG KCNH2 TNFRSF1A F2 ST6GALNAC1 KRR1 RBSN ATP10A SLC7A5 BCLAF1 STARD7 AP2A1 KCNJ9 ETV4 PROM2 SPHKAP ARF1 CFTR HACD1 FCGR1A CYP17A1 PTCH1 DGKG WBP2 LPAR2 SHC1 RAF1 CAV2 RAB43 ALOX5 ALOX12B ITPR1 SPHK2 BTK AIF1 SMAD2 JUN ABL1 FYN BEX3 PLD2 GRN MPZ FLOT2 TRPM1 FHL2 ST6GALNAC2 THBS1 ODC1 PKD2L1 VAMP2 BAIAP2L1 PLD3 GNAO1 COPA KCNE2 PRKCA CERKL ST6GAL1 OPRK1 FADS1 YAP1 PRKCD SDHB LPAR3 NGF FKBP4 CD19 STS PSEN1 RAC1 PTDSS1 NFE2L2 IDO1 PLSCR1 BCL2 ERLIN2 VDAC1 KPNB1 LDLR CLTB GBA2 EDN1 CERS6 ARSA PKMYT1 HFE GLA TBKBP1 PIK3R1 CNGA2 TNFSF10 GNAQ SRF UGCG MCOLN1 FBN1 DNM2 TIMP3 DIABLO FA2H TRPV3 S1PR4 KCNA3 PARP1 ZDHHC8 VAPB NCOA2 B3GALT1 CLIP1 ACHE NSDHL ATP5F1E APOM CTNNBIP1 HTR7 HNRNPU NEU1 LAMP1 CDH3 ST6GALNAC4 PNPLA2 RALA PPIA PCDH7 SGPP2 CD86 RAB7A ALG1 OGA MYO10 ECHS1 AGGF1 TMEM258 SERINC1 CDH11 SLC26A11 ABCC6 GPAM KCNV2 CNR1 TF CYP2B6 PLCB1 HMGA1 ERP44 ABCA7 PSMD2 TRADD CDK2 SLC27A2 TH RAB14 LMAN1 NEDD4 CD40LG GJD2 AP2B1 CTTN GNS TXN BCL2L15 MYO1C APOA1 PRRC2A CDC20 PTEN MAPK1 RASA2 APOE APBB2 EIF2AK3 COPG2 AGXT IL4 COPZ2 GNPTAB HACD3 CCL4 PLA2G2D H2AC20 MBP ESYT2 DEGS1 IL18 ARF6 GFRA3 CEL PITPNB MSLN TLR9 CERS3 UPK3A ERLIN1 NIPAL1 ACER3 H3-3A ACSL1 LDHA MAP2K6 IGFBP3 GSN KCNE5 CYB5R3 PSENEN TSPAN7 MAOA SCP2 HEXB ANKRD30A MITF DNM3 HCK ARSF GBA1 PLA2G4C GATA4 CKB ST14 ELOVL4 HSPG2 SMPD3 B4GALNT1 PPP2CA PSMC6 CLDN4 AKT1 M6PR CHRNA1 TERT CAV1 CDKN3 IL6R ACSBG1 SLCO5A1 MTTP PTGS2 THY1 KCNA5 UNC5C GSTA2 UNC5A EGFL8 TLR2 MARCHF8 GNAS EPHX2 STAT3 ADIPOQ IL10 NAGA FOXP3 NOTCH4 TSPAN32 ESR1 CD80 TIMELESS LGALS3 SPNS1 STARD3 VIP ATP10D IVL SERHL2 ADPRH COPG1 ANXA2 NTF3 PPM1L TRAF6 GLB1 KCNA4 CD59 NEU4 ACY1 ABCC1 CASP7 FBN3 GPRC6A TEX2 BCAT1 PAPSS1 SOD2 IRS1 IL3 RARS1 PEMT POMC HLA-DQA1 ENPP1 XRCC5 USP1 GATA6 ATP1A1 MAT2B PLA2G7 PCSK2 HTT TLR4 TMEM127 COPZ1 PLCG1 NDN RECK GPR4 APOA5 ACTA2 FLOT1 EPN3 MFSD1 APOL4 GSTP1 LOC124903725 CLN3 TNFRSF9 S1PR5 CIB2 CD81 SIRT3 ACKR1 RHOA SELPLG HDAC9 TUBA3C ALDH3B1 PKD2 CYCS RYR1 KCNE4 CD79A KCNQ1 ITGB1 TRAM2 ATP13A2 ICOSLG PTGER2 ABO PAWR FCGR2B NPC1L1 IGF2R LRRC32 E2F1 RAB10 LPA S1PR3 CDH1 EFS ADCY10 PLEKHA3 SPP1 XIAP OSBPL3 ATP8B1 APOL1 ARCN1 CDKN1A MAP2K1 APCS RHD ST3GAL1 S1PR2 INSR MAP2K2 APOL3 SLC26A9 ISM1 GNL3L DUSP1 SGK3 PISD DRD1 FTH1 TNFRSF1B ESR2 GNRHR TGFB1 BEST1 MYCN APOL2 CD1A PON1 S100A6 C5AR1 RPP38 IL6 TRPM3 ACER2 EIF2AK2 KRIT1 PLA2G6 RAB3IL1 RAB11A BAK1 CCN2 CDK4 STT3A PRNP ASAH1 OPRD1 SERPINF1 KRAS LPIN2 IL1B A3GALT2 TM4SF5 TOLLIP IGF1R C4A PATJ FAM20C PLP1 ATP2A1 SAMSN1 MPP2 ECE1 AGRN CERS4 CTNND1 GPR68 RPS13 CCL2 PRKCE TIMP1 SLC33A1 CASP4 RAPSN TFPT PCDH20 PPARD FASLG CNRIP1 HSP90B1 TFAP2A ELANE SFTPB GCNT1 NTN1 IFNGR2 AP2S1 CD247 P2RY1 ABCB4 NLRP3 CCL18 TRPC6 PLAUR TNFRSF10B RBM14-RBM4 AKT2 ZPR1 EIF2S1 CALR ELOVL6 ELOVL1 NOTCH1 KCNN1 ASS1 CLCN7 ARSI HLA-G PIKFYVE NEU2 CERS1 FUT9 ZNF516 EPN1 GLB1L TNF AGK ELOVL2 CYP19A1 CSNK2A2 IGSF3 ABCA2 HSPA1A PLTP PPM1A EP300 NTRK3 CORIN MAPK7 UNC5B HEXA RAB6A HSD17B12 GJA8 CHKA ITGB3 LGALS4 CDH23 MTOR DGKA PTPN11 PCYT1B TRPM2 MMP14 CYSLTR2 SPNS2 IFNG MUSK CDCA4 MPO APOA4 AIFM1 MR1 PCYT1A ZNF750 POMGNT2 CDH2 ZAP70 FOXH1 FLT3 ANXA6 CNGA1 SEC14L1 TPCN1 DNAJB4 CCNB1 COPB2 GP9 PPT1 CASP14 ALG14 SPHK1 GCKR PTPN1 ARHGAP45 PIDD1 DAB2 SERINC4 TPCN2 TRPM6 ADIPOR1 CIITA BIRC5 BGLAP ALDH3B2 DOCK7 SGPP1 PTGER4 GPR45 DLG2 GLTP CXCL8 FGD4 ACSL6 HLA-DQB1 CERS2 ESYT1 AP2A2 DBI PLA2G2A OPRM1 GJA1 ATG4C NKX2-1 ZPBP2 CASP9 MAPK8 ABCG8 SLC27A4 MUC5AC PHGDH EPN2 BSG CERS5 SCAP FOS SLC35A1 ST6GALNAC6 ZNF608 ELK3 DGKQ GJB1 NEUROD6 ATP5MGL GALNT2 CDK1 CETP MSN DDIT3 SGPL1 SAMD8 PPARG BRCC3 ENDOG STOML1 PLIN1 PLG POLDIP3 B3GALT5 ALDH3A1 PAG1 NCOA3 PLIN3 CEBPB LRP1 TENT4A EPAS1 RDX TLR7

Column: Table_1.xlsx-Table_S2-Table_S1_The_results_of_univariate_Cox_regression_analysis_of_SLP_genes_in_the_TCGA_cohort
Caption: Using the “GeneCards” and “MSigDB” databases, 1287 SLP genes were detected ( **Table S1**)  Click here for additional data file
Genes (103): ATP10A NRP1 ZNF512 LEP VAMP2 DLG2 LCAT KLF14 APOD TRPV4 ISM1 ALG14 EGFR CAVIN1 AP2M1 OSBPL3 BDNF BEX3 NOS2 FOXH1 BST2 CD1B ACER1 IGFBP3 MPP2 GALNS PLIN1 RAB3IL1 ALOX12B GJA3 CD1A GRIN3B ADIPOQ MAPT TMEM127 FLOT1 INSR ALPP PLPP2 GLB1L FABP4 OGA ASAH1 UNC5A FOXC1 BIRC5 CTNNB1 ELOVL3 CTSD LIPC PLA2G15 CAV2 MAPK12 AGPAT1 SRF PLCB1 FUT9 LRRC32 KCNE4 CDH8 AP3M2 TIMP1 A4GALT CNR2 POMC ATF6B PLBD2 NOTCH4 MAPK11 CDIPT SERPINE1 DLG4 FADS3 TRAF2 SORT1 TNFRSF11A ELOVL6 DGKB PAQR9 NTRK1 FDFT1 AGRN S1PR3 SDHB PCSK2 IDUA KCNN1 S1PR5 TBKBP1 ADCYAP1 SEC61G ATP2A1 FKBP4 PTCH2 KCNJ5 NGF RARA CNTNAP4 B4GALNT1 TPP1 RAB7A LGALS4 NGFR

Column: Table_1.xlsx-Table_S3-Table_S2_The_results_of_univariate_Cox_regression_analysis_of_SLP_genes_in_the_GSE39582_cohort
Caption: Using the “GeneCards” and “MSigDB” databases, 1287 SLP genes were detected ( **Table S1**)  Click here for additional data file
Genes (164): CDKN3 SCARB1 EGR1 SELPLG ALOX12B COPA TECR AGGF1 IDH1 TNFRSF11A CERS6 FOS IL18R1 PINK1 TPD52 HSPG2 BIRC5 C5AR1 ISM1 KRT5 CAV1 TMEM229B RHOD GJA1 IDO1 CASP6 SLC25A3 TRPC1 SMPD2 ANXA6 FAXDC2 SNAP23 SIRT3 FA2H MAPK11 ARSI SHC1 HFE RIPK1 CYCS GPER1 KDR LMCD1 AGPAT1 ODC1 GATA6 YAP1 CCNB1 NRP1 RPP38 PRNP MYC MCOLN3 RALB ELOVL7 PHB2 SERINC5 BACE1 BCAT1 DUSP1 NOTCH4 MITF KCNE2 CDK4 NGFR DNM1 AHR ST6GALNAC1 CHPT1 DBI NR2F2 POLR2E MAP2K1 ABO STARD5 ITGB1 FLOT1 SLCO5A1 HMGCR GLA ARCN1 CERS2 PPARD PCDH7 CCR6 COPZ2 SERINC1 CDK2 NEUROD6 CD40LG S100A12 CASP1 ARF1 ALG1 PLEKHH1 PLCB4 HSD17B12 ACTA2 KCNE1 PAQR9 UNC5B VWF ABCC1 PAK1 HACL1 FDFT1 APOL3 MSLN PRKD1 PTDSS1 ATP10A CLN5 CBL FABP4 EPS15 RAB7A IL1R1 ALPP NOS2 EFS EPN3 APOL6 FOXC1 PPIA RDX CAVIN1 KCNE3 KCNE4 HDAC9 DNAJB4 ESR1 AGRN SLC27A2 PIK3CA THBS1 ACSL5 TUBA1B TIMELESS ALDH3B1 STARD7 SERPINE1 AGFG1 MCL1 MSN MAPK12 SPTLC3 CDC20 HACL2 S1PR3 ITGB3 VIP HTR3A CDK1 TNFSF11 TREM2 TNFRSF1B IDUA PDGFB APOL4 CASP3 VAPB EZR LGALS4 PDPK1

Column: Table_1.xlsx-Table_S4-Table_S3_DEGs_between_C1_and_C2_subtypes
Caption: Using the “GeneCards” and “MSigDB” databases, 1287 SLP genes were detected ( **Table S1**)  Click here for additional data file
Genes (1357): WFDC1 IL1B NR4A3 PDLIM3 SPRR1B SLC2A3 KLK6 VIP LCP1 PDGFRA OSMR CLCA4 BNC2 ADGRD1 SLC51B ENG JAM3 TRIM6 ADH1B KDR NAV1 HSPB6 SLC22A17 PALLD PDE5A ALDH1A3 STX19 TIE1 RASL12 GPC6 SIGLEC10 HLA-DRA MYL9 GIMAP7 SLC16A2 RGS16 EVI2B SCRG1 PLEKHO1 GUCA2B ANK2 PNMA1 SAMSN1 PBXIP1 GUCY1B1 TSPYL5 ZNF521 LAMA2 BICC1 TUBB6 TSPAN2 TRIB2 ENTPD1 ADGRF5 CTNNA2 MYADM FEZ1 DAAM2 TTC39A CCDC3 EVL TNNT1 FAM171B SUGCT CHN2 HLA-DQA1 SGK1 SELE OLFML2B GPA33 ITGA7 KRT13 RARRES2 PGM5 CD36 FBLN2 CD53 SDS VASH1 CXCL5 LBP TCF4 ERG GEM JCAD SGIP1 APLNR CXCL12 TINAG RETNLB CNTNAP1 CHST3 UBE2QL1 PEG10 FNDC1 PCDHB7 ADH6 CD209 FHL3 GPRC5B KRT16 ESAM CLEC10A ADAMTS5 FDCSP DUOXA2 DKK1 NOS2 P3H1 NRP2 CST2 IGFL2 ERMN ANXA1 SLC8A1 RUNX1T1 SMARCD3 GPX8 LMOD1 DNAAF9 RBMS1 CCL20 C1QB EPHA3 IFIT2 SYNM MRGPRF TSPAN4 GGT5 ECSCR NKG7 STON1 FBXL7 PLPP3 NOX1 FCER1G INHBB TWIST1 PTGS1 MEF2C AHNAK LY96 MYLK TMEM45A CDO1 MYOCD CCDC102B VSIG4 AMPH HS3ST3A1 SYNDIG1 C3 SLC1A3 KLF2 GLT8D2 ARHGEF25 PKD2 SLN RGS1 EBF1 SELENOM IFIT1 VCL GPR15LG KRT6B DHRS11 DPT ANXA6 IKBIP FYN HP UGT2A3 PLPP4 CLIP3 GSDME TUBAL3 EDIL3 PLIN1 ARHGAP31 SNAI2 RDX ACTC1 BST2 MAN1C1 CAV1 TMEM252 EPYC ACE2 LRRC17 THSD7A SOWAHA RASGRP3 XDH ABLIM3 MT2A AHNAK2 SRGAP2C OSM CYP1B1 TUBB2B SIRPA NBEA LAMA4 SLA IGFBP1 C14orf132 KCND3 PMP22 FIBIN CCL5 DNASE1L3 MAP4K4 SCARF2 TIMP1 DEPP1 HLA-DPB1 FAP VGLL3 RTL8C LRRN4CL SMIM31 PNLIPRP2 KLK7 GIMAP8 PRKG1 TNFRSF11A C1orf162 MS4A6A SPART PLAT TRPV2 CSRP1 CSGALNACT1 SPHK1 MMP1 PTPRS GBP5 PRAC1 PCDH17 ITGAX LCP2 MFAP5 ITLN1 GNAI2 SHANK3 PAPPA SH2D3C GPX3 PHLDB2 FSTL3 DEFA6 TUSC3 DBN1 BCL2L14 PRAF2 TMEM204 MRAS ADAMTS2 PRIMA1 CSRP2 ICAM1 HSPA12B CLIC2 PECAM1 HSPB7 ZFHX4 MSR1 RASSF8 GJA5 DENND5A DACT3 VCAN RAMP1 SLC4A11 KRT80 FAM3D TYROBP LPP CDH5 CLEC4E SOX7 MMP9 CA4 MRC1 PDE1A EFEMP1 KCNMA1 JAZF1 C3AR1 SMARCA1 ST6GALNAC1 TSC22D3 CHP2 SPINK1 KMO TGFBR1 ZNF532 LPL HTR2B KIRREL1 IDO1 CHRDL2 FLNA EPB41L3 SLC28A2 LMO2 COL11A1 MXRA8 MCEMP1 C8orf88 CX3CL1 STC1 PPP1R14A SCUBE2 THBS4 CYRIA LTBP3 FLI1 KRT6A GNB4 CST1 ROBO1 AGMAT S100A4 CST6 CLDN8 FGL2 RGL1 ADAM19 KLF12 SERPINH1 COL8A1 CLMP ARMCX1 ERP27 GNG2 MINDY2 MMP13 CMKLR1 PDGFRL CCDC80 KCTD12 OSR1 NXPE4 DOK3 SULT1B1 NRP1 RBMS3 FGD5 TCEAL2 DKK3 PRF1 HSPB8 OMD PXDN PDZK1IP1 ENOX1 PTAFR TPSAB1 NTSR1 TRPC1 IGFBP6 PDGFC COL5A1 HLA-DPA1 PLEKHO2 CDC42EP3 CXCL9 ANKRD40CL SCGB2A1 LMO3 RORA MS4A7 TREM1 SVEP1 PLA1A NRK CD14 APOC1 MAFB ADGRL4 IFIT3 FAM110B LTBP1 COL7A1 MMP2 MS4A12 LIX1L DIO2 TLR8 CD74 FCN1 FHL1 ADGRL2 PTPRM DCLK1 ST8SIA4 MCAM SPARC GPSM1 HSPB1 RNF144A FBN1 CCL18 SELP CXCR4 VIM SCEL IL4I1 COL5A3 ACP5 VWF ISM1 MAOB MRC2 MEP1A BGN PIEZO2 NAT2 MITF RFLNB ANTXR1 CALCRL DAPK1 NTM CRISPLD2 BEAN1 CXCL13 CSPG4 AQP9 S100A9 F13A1 OLFML2A ALOX5AP CTSG CMA1 COX7A1 MGP ARHGAP24 ADGRA2 C1QA LIMS2 PODXL ARSI COL1A2 DACT1 PDLIM7 CCL7 RRAD GNG11 RASSF5 MMP11 UCHL1 LST1 ECM1 HCST IFI44 PLTP BTNL8 CCL21 COL6A3 MOGAT2 SPI1 FGFR1 RBP2 ZNF469 EMILIN1 LOXL1 WWTR1 SLC9A9 PLXDC1 VCAM1 TAGLN CTHRC1 RGS4 DIP2C S100A8 IL10RA LAMC2 PDE2A CCL8 MUC2 FAM229B EML1 SLFN11 GSN CAVIN1 HK3 LIFR NR1I2 RAB8B FZD1 CXCL6 IL18BP SYNC SELL HHLA2 TNFSF13B LAT2 ASB2 HACD4 HSPG2 SPOCD1 CAVIN3 DSE LMCD1 ADIPOQ TWSG1 PGCKA1 ALOX5 MSN RAB31 LAMA3 HSD17B6 IFFO1 CCR1 KIF26B AIF1 CD86 TRPS1 TPST1 FOXF1 CD84 NXPE1 CLEC7A CD48 FBXL22 EEF1A2 PTN NKX3-2 LCN15 DOCK10 TTC7B EFEMP2 ITGAM TM6SF1 NNAT FOLR2 MYOF ZSCAN18 RUNX2 CCBE1 RHOQ VAMP5 LSAMP CCL13 SGCD CPE EFHD1 ANOS1 PCDHB5 SSPN CCL25 COL12A1 EMCN GIMAP6 BHLHE41 SDC2 ADTRP MS4A4A CILP MPEG1 ANGPTL4 TNFAIP2 SLC3A1 FBLN1 AQP1 OLFML3 AP1S2 LAMP5 IL24 PAEP TNFSF4 RGS2 GULP1 LTBP2 LDB2 P2RX7 C2CD4A CXCL8 BCHE SGCA MUC5AC PTPRC LILRB4 GIPC2 PLAU IL6 TMEM35A NOTCH2 POPDC2 TMEM119 KLHDC8B F2R CRIP2 CD4 CP SCG2 TYMP TLN1 HDAC9 SCPEP1 ARL4C ZEB2 KLK8 KLHL5 LAMC1 GXYLT2 TPBG DCBLD2 FERMT3 CMTM3 SLC7A7 PNMA8A HMOX1 ADCYAP1 CHST1 ITIH5 DZIP1 CD69 ASCL2 COL10A1 SH3PXD2A OBSL1 CLEC2B DES HSPA6 SNX18 CRISPLD1 BHMT2 SOX17 CCDC88A HLA-DMB GREM2 ADGRE2 CLC EMP1 LRRK2 HIP1 BTNL3 FLNC SELENBP1 CLEC4A VAT1 DLC1 RGMA RCN3 PI15 MEDAG RAMP3 SLIT3 KLK10 HCLS1 LAMB2 MYH10 COL14A1 SLIT2 FCGBP LILRB1 FABP4 APOL3 PDLIM2 KYNU TENM3 FPR3 ITGB2 C7 IFI44L APBB1IP MYH11 MEIS2 ITIH3 STOM GAS1 PREX1 PLXDC2 PXDC1 CHL1 BEX4 PLIN4 EPHA7 TPSB2 LY86 GPM6B C1QTNF6 PIK3CD HAPLN3 PRICKLE2 FPR1 ARHGEF17 ZNF331 KLF9 COLEC12 IGFBP5 SPP1 ANXA5 LRRC15 TSHZ3 FCGR2B CHI3L1 DNAJB4 MRAP2 FSTL1 TEK AOC3 ELK3 GAS7 ADA2 SLC24A3 RBPMS2 GPR84 DOCK8 SPON1 SELPLG FRMD6 CFL2 MICU3 SERPINF1 ARHGAP30 CLIP4 PPP1R3C CHRDL1 CPXM2 GYPC CLEC5A AKR1B1 QKI VSIR CPXM1 KCNJ8 LYVE1 PLD3 SPOCK1 CASQ2 G0S2 DOCK2 SHISA4 MAP7D1 CST7 TNS1 SLC39A2 AXDND1 MXRA5 CADM1 CDH11 ACKR1 C1S PDPN AXL BOC F5 P2RY14 CKMT2 ZBTB4 SH3PXD2B MAF LAPTM5 DOK2 SHISA2 C6orf15 TRIM31 KANK4 GPX7 PAPLN RBP7 CYGB THBD APOD HIC1 PDZRN3 CFH RGS19 C1orf54 TTC28 CCL28 MEIS1 SASH3 TCEAL7 PTGIS TRIM22 TNC AKT3 PODN DUOX2 GJB2 MN1 DEFA5 ARMCX2 ZBTB16 MFAP4 ITPR1 TFPI TACR2 ATP10A DCN MMP14 MMP7 LEF1 SULT1C2 TIMP2 IGFBP7 CYTL1 FERMT2 PLXNC1 IL1RN C5orf46 CES3 MEOX1 KRT14 ISG15 ITGAV PLAUR MMRN2 COL15A1 IFI6 DDC COMP MSRB3 PRELP RCAN2 C1R ECM2 PROK2 EVA1B CPA3 RFTN1 EPHB6 PPP1R12B LSP1 OSCAR AKAP12 EDNRA PLPPR4 CYBRD1 CTSK GLIS2 TGFB1 C3orf80 TPM2 FN1 DPYD LRCH2 LATS2 COL4A1 DNER FGF1 CAP2 FOSB IGFBP4 GJB6 CLEC11A CEACAM7 CTSF CTSB CD300LF LGALS1 HMCN1 CD109 CHSY1 GUCY1A1 SYT11 P4HA3 ENO2 CKB FILIP1L RNF150 TFPI2 RAI14 SFRP2 TWIST2 CSF2RB ADAMTS12 PDGFRB DKK2 TLR2 NR3C1 CD163 CDHR1 HOXC6 CD248 ITGA11 MAP1B MAMDC2 ZCCHC24 SOBP OLFML1 CPED1 COL6A2 MFAP2 THBS3 THBS1 GZMH PLXND1 GPR34 TLR1 ARHGAP29 NOTCH3 NEGR1 FXYD6 TMEM140 FKBP7 IFI16 VASN APOBEC3G SERPINE1 HSD11B1 RAB23 ITM2A GZMK ZBTB47 TNFAIP6 PIK3CG NREP NNMT SETBP1 SHE AEBP1 APOBEC1 CALB2 SYNPO MARCO RPS6KA2 CLU JAK3 GREM1 MPDZ GADD45B SOCS3 RSAD2 GPNMB ZFPM2 PLN DPYSL3 PTGDS HLX FAM13C GLIS3 SCN7A NCF2 PLEK DIRAS3 TFEC ABCA1 HECTD2 MACF1 CCR2 HLA-DQB1 CYTH4 HDGFL3 TNS2 PLA2G4C LCN2 CFI CPQ C1QC FGR HTRA1 RASIP1 CD93 GPC1 SLC13A2 DUSP1 CYBB FSCN1 MYCT1 UBE2E2 CILP2 B3GALNT1 B3GNT6 RNF186 CDX1 FAM20A MUC6 NR3C2 CCR5 DYSF SMTN MAB21L2 NID1 SAMD4A GJC1 SLC26A3 SFTA2 AMIGO2 SCG3 FOSL1 CCL4 TPSG1 GP2 ENPP2 FGF19 CHGB HAS1 NID2 NOX4 SERPING1 SLC16A9 TBC1D9 S100B GIMAP4 CHST11 BCL2A1 CCL11 A2M NCKAP1L ETS1 SIGLEC1 OLFM4 CA7 GMFG DUSP5 TENM4 ASB5 ATP1A2 PRICKLE1 GPR68 PLA2G7 TCEAL3 TREM2 AMOTL1 MLLT11 MAGEH1 CRYAB SVIL RCSD1 COL1A1 LAIR1 GLI3 APOE CLDN5 PALMD SGCE LRRC32 MXRA7 PRR16 RSPO3 FBLN5 KANK2 FRY IL1R1 HAVCR2 SERPINI1 WNT2 EGR3 PTGS2 PTPN14 NEXN MYO1F CFD CD37 SERPINA3 GBP1 CDKN2B MAP9 FNBP1 ARHGEF6 DOCK4 ZNF512B RASSF2 ANTXR2 SPSB1 MATN3 CALU CTSD MAP1A FAM20C TMEM47 ZG16B ABI3BP CSGALNACT2 TGFB2 MNDA TIMP3 ODAM GPR183 BEX1 NGFR JAM2 XK CD72 RASSF4 FMOD MSC HEG1 KCNE4 STMN2 LOX AOX1 MCTP1 TACSTD2 TMEM273 MOXD1 LDOC1 PLK2 CXCL10 C5AR1 HOXC10 CCL19 S100A3 ATP2B4 HEPACAM2 TANC2 SSC5D MMP19 LHFPL6 MMRN1 MS4A1 GFPT2 CYTIP ANKRD6 CAV2 ITGA5 CDKN1C PIP4K2A CD274 IGFBP3 CALD1 CHSY3 NPR3 PRNP CHN1 GJA1 RGS5 ADAMTS16 MFGE8 IRAG1 FCGR3B KATNAL1 C11orf96 DDR2 FBXO32 PHLDA3 INMT MEOX2 ACTN1 CNIH3 MORN5 OLR1 PHGR1 LBH NUAK1 CCDC8 IL7R ACSM3 TMEM100 COL18A1 PARPBP SFRP4 S100A2 ZEB1 CD34 CXCL11 IGF1 FYB1 CTSL HOXB2 PCOLCE STAT2 S1PR3 ADAM8 S100A12 ANGPTL1 THBS2 CCDC69 RERG HBB LRRC31 PPP1R18 ACKR3 CLRN3 PBX3 ELAPOR1 HOMER3 ADAMTS1 DCHS1 TMTC1 PALM STEAP4 CYYR1 BASP1 DIXDC1 RTN1 HEYL TMEM255A SAMD5 SYNPO2 NDN SERPINB2 PDZRN4 CLEC14A NELL2 CA1 PEA15 MCC ST3GAL6 ASPN GRP ANKRD44 EHD2 COL16A1 PILRA FCGR2A ARHGAP9 GLIPR2 COL8A2 GPR176 CERCAM ZG16 SLC15A3 COL5A2 KLHL6 PCDH7 PCOLCE2 CHIT1 ALPK2 CRABP2 POSTN LILRB2 S1PR1 CLIC4 MYO5A SYNE1 BCAT1 PRKCB ITGBL1 BCL6B CSF3R IL17RD ID1 SRGN CHST15 STAB1 BCL6 THEMIS2 PPP1R14D FMO1 RHOJ INHBA EGR2 BAG2 GGTA1 FILIP1 FOXC2 NPTX1 GBP4 LAYN SRPX COL6A1 MDFIC VEGFC PTX3 RGCC IGFL1 FCGR2C TGFB1I1 ACTA2 SEMA3G FST SLAMF8 TRAF3IP3 SULF1 ZNF677 PLP1 CYP2W1 POPDC1 HSPB2 THY1 FGF7 CCR7 ISLR TENT5B CD52 SYDE1 COPZ2 TGFB3 TGM2 WNK4 HOPX GALNT15 SFRP1 FZD4 HOXB13 CYS1 L1TD1 PRRX1 EVI2A SPARCL1 ARHGAP23 IL6ST CALHM2 AIFM3 ITPRIP DNAJB5 CSF1R C1QTNF3 COL4A2 ROBO4 HAMP TIAM1 CNTN4 TSPAN18 GPRASP1 PDK4 SH3BP5 SLC43A3 RBP1 PIGR PLVAP CNN1 PEG3 CCDC9B ATP10B CAVIN2 CNRIP1 EMP3 ZBED2 ANO1 NAP1L3 CR2 KCNMB1 PIK3R5 WIPF1 IGSF6 HTRA3 CCL2 LUM DTX3 LOXL2 ADAM12 HCK PCSK5 HCAR3 LPAR1 COL3A1 ATP8B2 ELN ENPEP IGDCC4 NAV3 CD300A PTHLH ACTG2 TUBA1A GJA4 AGTR1 PRKD1 ANGPTL2 ITGA1 CASP5 LRRC19 HAND1 HYCC1 OGN CBX6 CGNL1 ABCA8 HSD11B2

Column: Table_1.xlsx-Table_S5-Table_S4_DEGs_with_prognostic_values
Caption: Using the “GeneCards” and “MSigDB” databases, 1287 SLP genes were detected ( **Table S1**)  Click here for additional data file
Genes (55): ANGPTL4 SDS TNNT1 PRNP TGFB3 IGF1 ISM1 SLC43A3 HEYL CRYAB PODXL ANO1 C2CD4A KRT6A SCG2 IFI44L PCOLCE2 SFRP2 KLK10 EEF1A2 HTR2B MYOF GPA33 TCEAL2 PCSK5 LAMP5 KANK4 FABP4 BST2 GRP PLIN1 RBP1 PHGR1 ANKRD6 TPSG1 BEAN1 ACTC1 OSR1 PTPN14 NAV3 SLC2A3 FOSL1 TGFB2 PGCKA1 CLRN3 CD72 ARL4C LAMA2 INHBB CALB2 LSAMP S1PR3 ADIPOQ PLA1A ENO2
